Paper: PMC12679867
Source: Rummagene, which extracts columns of genes from supplementary tables. Genes are given as human symbols even where the study used another organism, and not in the table's order.

Column: ndt-21-2655.nxml-Table_1-Primers
Genes (5): HSPA8, FLNA, SCAP, TRAF2, GAPDH
